Paper: PMC11881632
Source: Rummagene, which extracts columns of genes from supplementary tables. Genes are given as human symbols even where the study used another organism, and not in the table's order.

Column: ALZ-21-e14566.nxml-TABLE_1-Gene_symbol
Genes (106): AARS2 ABCD1 AGRN ALS2 ANG ANXA11 APEX1 APP ARHGEF28 ARSA CAMTA1 CCNF CFAP410 CHCHD10 CHCHD2 CHMP2B CHRNA4 CSF1R CYLD DAO DARS2 DCTN1 DNAJC7 DNMT1 DPP6 EIF2B1 EIF2B2 EIF2B3 EIF2B4 EIF2B5 ELP3 ERBB4 EWSR1 FHIP2A FIG4 FUS GALC GBA1 GGNBP2 GLA GLE1 GLT8D1 GRN HAVCR2 HFE HNRNPA1 HNRNPA2B1 HNRNPH2 HTRA1 ITM2B ITPR2 KIAA1217 KIF5A KIFAP3 LILRB2 LRRK2 MAPT MATR3 MOBP NEFH NEK1 NOTCH3 NT5C3B NTN5 OPTN PFN1 PINK1 PLCD1 PON1 PON2 PON3 PRKN PRNP PRPH PSEN1 PSEN2 SCFD1 SERPINI1 SETX SIGMAR1 SNCA SNCB SOD1 SORL1 SPG11 SPTLC1 SQSTM1 SRCAP SS18L1 TAF15 TARDBP TBK1 TET2 TIA1 TMEM106B TNIP1 TREM2 TRPM2 TUBA4A TYROBP UBQLN2 UNC13A VAPB VCP VEGFA ZNHIT3
